Paper: PMC13638640
Source: Rummagene, which extracts columns of genes from supplementary tables. Genes are given as human symbols even where the study used another organism, and not in the table's order.

Column: SupplementaryFile1.docx-0-Patient_code
Genes (7): MAP3K14, GC, PPP1CB, PC, LGALS1, RYR1, EPHX1
